Paper: PMC13726563 (part 2 of 2)
Gene lists read by software from the paper's tables and supplementary files (Rummagene). Names were converted to human gene symbols, whatever the organism studied; row order is not kept.

Column: jciinsight-11-205218-s156.xlsx-Supplemental_Table_8-GSEA_OXPHOS-related_common_genes_B56α_inactivation_and_Low_PPP2R5A_54_2
Genes (38): ATP6V1C1, BMS1, BLVRA, ATP11B, ASAH1, ACTR1A, ATP5MC3, CA8, APP, ARSB, ATP5PD, ADO, AIFM1, ACAT1, ATP5ME, ALS2, ATP5MF, ARRB1, ACO2, CACUL1, ATP6V0A2, BAZ2A, BRAP, ATAD2, ARFGEF1, ARHGAP9, ATAD1, ACADSB, ARFRP1, ABHD14B, AMD1, ATP5PB, AFG3L2, ACADM, AK4, ATF1, ANKRD22, ATP5MC1

Column: jciinsight-11-205218-s156.xlsx-Supplemental_Table_8-Unnamed_1
Genes (38): CD48, ALOX5AP, CHCHD1, CD63, CD58, ATP6V1F, CNOT7, ARMC6, COX7A2, ATP6V0E1, CFAP298, CHAMP1, AHNAK, CERS6, CBR1, ARID2, CLC, CASP7, CPT1A, ANXA1, CCDC25, DLAT, CISD1, ANKLE2, ANAPC7, CBX5, COX15, CD4, CHUK, ANKRD13A, CHMP7, CHMP2A, COX7C, BAX, CCDC6, COX7B, COX5A, COX8A

Column: jciinsight-11-205218-s156.xlsx-Supplemental_Table_8-Unnamed_2
Genes (38): DUSP23, ENDOD1, ERAP2, CUL4A, GOT2, CUTC, CYRIB, CORO1B, DDAH1, DDX21, EPX, COX15, DLD, HSD17B10, ERCC5, DNPH1, ECHS1, DIMT1, DYNC2H1, ERLIN2, FXN, IDH3A, DFFA, DPCD, CORO1C, CTSB, GPI, DNAJC3, CR1, DACH1, FH, ETFA, DPYSL2, EML3, ERLIN1, HCCS, GRPEL1, ERI1

Column: jciinsight-11-205218-s156.xlsx-Supplemental_Table_8-Unnamed_3
Genes (38): H1-2, HMGCL, GGH, MRPS11, MPC1, EXOSC5, GLRX3, FHIT, GART, GATA2, EXOSC1, LRPPRC, FAM91A1, H6PD, GLIPR2, FYB1, GPR180, ETNK1, MRPS12, HGF, MRPL11, IL16, HSF1, LDHA, LDHB, IMPA1, HPDL, IGLL1, GDAP1, MRPL35, MDH2, MRPL34, IMMT, EVI2B, FRA10AC1, GPR183, FGD3, FAM241A

Column: jciinsight-11-205218-s156.xlsx-Supplemental_Table_8-Unnamed_4
Genes (38): MON2, MACROH2A1, NDUFB5, NDUFAB1, NDUFB3, MLF2, MRPS15, JPT1, M6PR, MAP3K20, MIS18A, IRAK4, MOCS2, MRPS5, ITPR2, ITGB1, NDUFA2, LYN, MRPS26, IPO8, MTX2, MAN2A1, NDUFA1, ITGAL, ITM2A, LTN1, LIMD2, ITFG2, MRPL21, NDUFB1, MRPS6, LYRM7, IRS2, NDUFA6, NDUFA3, KNTC1, NDUFA8, MRPS27

Column: jciinsight-11-205218-s156.xlsx-Supplemental_Table_8-Unnamed_5
Genes (38): PNPO, NDUFB6, PPP2R2D, NDUFS8, PPP2R2A, PDHA1, PM20D2, PPA1, PLEKHA2, NPM3, NDUFS6, NUDCD2, NDUFS7, NDUFB8, PDHX, NSMAF, PCM1, PLEKHG4, NDRG1, PALD1, PDZD8, PPP3CB, PDCD11, NNT, NDUFS1, NDUFAF2, NDUFS4, PABPC1, PIP4K2C, NCOA4, NTHL1, PBK, NDUFV3, OGDH, NUDT4, NOP16, NOC3L, PDHB

Column: jciinsight-11-205218-s156.xlsx-Supplemental_Table_8-Unnamed_6
Genes (37): SLC25A20, PTPRC, RALB, RNASET2, SAMSN1, PRG2, PHYH, RRP1, SART3, RRP1B, RAB7B, RPP14, RCSD1, S100A6, SDHD, PRKAG1, SLC25A4, SDHA, RACGAP1, SAAL1, S100P, RUNX2, PSMG1, POLR2F, PTMS, RAB3D, S100A4, RAB44, RPP40, PRDX3, SLC25A5, SCAF11, RILPL2, SLC25A11, SDHC, RETSAT, PRKAB1

Column: jciinsight-11-205218-s156.xlsx-Supplemental_Table_8-Unnamed_7
Genes (38): SUCLG1, TIMM50, TIMM8B, TIMM10, TELO2, SH3KBP1, SLC27A2, SUPV3L1, SCYL2, STAU2, TIMP1, UQCRC1, SDHAF3, SLC27A4, UQCR10, TIGAR, STAP1, TM9SF2, TAOK3, SGPL1, TCIRG1, STX3, TMEM65, TIMM13, TIMELESS, SFXN2, SLBP, SUCLA2, SMARCD1, TOMM70, SELL, UQCR11, STAT6, TBPL1, TFAM, SLX9, SHC1, SSBP3

Column: jciinsight-11-205218-s156.xlsx-Supplemental_Table_8-Unnamed_8
Genes (28): UTP15, XPO7, UQCRQ, VCPIP1, TNFAIP2, YWHAZ, ZNF740, UBR5, TRAF3IP3, ZNF384, TPM4, UQCRH, ZNF22, TSLIG1, TPP2, YTHDF3, VDAC1, UBE2V2, TRUB1, UROD, WDR55, TRIM22, WRN, TNFRSF10A, VIM, UNC119B, WASHC5, WDR3

Column: jciinsight-11-205218-s156.xlsx-Supplemental_Table_9-Unnamed_2
Genes (635): CERS6, PRKAB1, LTN1, GTSF1, NDUFA10, NOL6, SFXN2, ALKBH5, ANKRD22, C11orf98, SLC27A4, PABPC1, DACH1, ADAT2, TLN1, NDUFB11, STAT6, ITGAL, ETHE1, EXOSC8, ARSB, TNFRSF10A, CA8, SUPV3L1, PDPR, MRPL33, INO80, CR1, PTPRC, MRPS33, BRIX1, CISD1, MRPS12, STX16, ADI1, TPI1, SARNP, SSBP3, GCN1, FUS, CBR1, ABHD11, PRKAG1, LMBRD2, RCSD1, SPIN1, COQ3, SLC12A9, TPM4, SP3, ITGB1, PRTN3, KDSR, CHMP7, GTPBP10, CFAP298, SREK1, RBBP9, SLC43A3, KDM5A, STAU2, EIF4EBP1, PRKDC, RIMOC1, WRNIP1, GLRX3, MMAB, RPL17, PRAM1, CRTAP, RPL7L1, ZNF316, NDUFB3, COX15, IKBKG, CHUK, BLVRA, GTSE1, ANXA3, TFAM, MT-ND5, PDCD11, GTF2I, VPS16, TPP2, ITGA5, GOT1, NIFK, CRELD2, TRAF3IP3, CORO2A, RBM34, SPRYD4, OTUD5, TCTN3, STX3, PIBF1, NDUFV3, MRPL2, UNC119B, NPM3, FHL3, ERCC5, IDH1, COLGALT1, SDHAF3, PPP3CB, ARRB1, HNRNPH1, NOP58, EXOSC1, JADE3, MAGED2, CMC2, ITPR2, SHC1, ABT1, LPCAT4, CAPN1, SH3BGRL, ACAA1, ITM2A, FSAF1, RANBP6, ATF1, HSD17B12, MRPS21, ACAP2, ADO, FGB, POLR1E, TOR1AIP2, TP53RK, CEPT1, SEC11C, GRAMD4, ZNF384, XPO7, PALD1, ATP2B4, CORO1B, NUDT4, YWHAZ, METTL17, PPIB, CMAS, FHOD1, EXOSC6, IMPA1, AGTPBP1, RPP14, CLTB, TRAPPC6A, PTBP3, HELZ, LGALS1, TBK1, MPST, NCOA4, PM20D2, AMD1, PTMS, H1-2, DNAJC3, PDZD8, OSBPL8, TMSB4X, HMGB1, GART, NUFIP1, KNTC1, NDUFAF2, SERPINB10, ASNS, FAM162A, RYR3, RNASET2, DBN1, WDR36, SLC25A3, SERPINE2, RIOK3, SELENOO, CHMP6, CNPY2, CIAO2B, DUT, HSF1, ERP29, ANKLE2, SEC61G, CD48, CHMP2A, LACTB2, TMEM59, ALG1, GALT, ATAD2, MVK, ANXA1, HIRIP3, XPOT, FANCI, S100P, NOC2L, RRP1B, ARFGEF1, SH3KBP1, SETMAR, ITFG2, CTSZ, DDX31, ZC3H13, MT-ND4, GALNT1, MYDGF, FKBP5, MRPL30, PRUNE1, ERLIN1, H6PD, FHIT, DDX24, PIGU, SAMSN1, ERAP2, NOP16, S100A4, CHCHD1, ANAPC7, ISCA2, MACROH2A1, CD151, RPL13, PRPF40A, ASAH1, MOCS2, FGD3, TTK, ASF1B, DPCD, WASHC5, ERI1, POLR1C, R3HCC1L, SEC24D, SELL, CD4, MRPS26, SRGN, PDIA3, MCEE, NUCKS1, GEMIN7, TSLIG1, SLC39A14, CASP7, CBR3, PIH1D1, SIRT7, CCDC25, MIS18A, MRPS11, STX10, LTV1, WRN, FKBP2, MLKL, PLK1, MT-CO2, CENPF, RAB4B, DDAH1, ACTR1A, EVI2B, SLX9, COX7A2, PKM, IRAK4, PNO1, SORL1, MON2, SLC25A20, MAGEB2, TMEM106B, CD58, NOC3L, AKT1, IKBIP, ATP6V0A2, YES1, RPF1, SLC38A2, NDUFA7, CACUL1, ENPP4, UQCRQ, PSMB9, CCNA2, POGLUT2, CYRIB, OGA, ZNF512, ZNF326, ZNF654, PLEKHG4, MLF2, RNASE2, RUNX2, MRPS27, VPS13A, RPS19BP1, LYRM7, SGPL1, CKAP2, BMS1, SEC61B, DPYSL2, CHMP4A, NOB1, CS, LYN, CNOT7, DDX52, NUCB1, ARAP1, RSL24D1, PAXX, ATP6V1C1, ERGIC2, TMT1A, FAM241A, SCAF11, HPDL, TACC3, PNPO, FAM20B, SRSF9, FYB1, UBE2V2, TBPL1, ZNF22, AK4, MRPS18B, AMPD2, GMNN, UBE4B, S100A6, CLGN, SF1, CLC, VAMP4, SMARCD1, TMX3, DDT, DDX49, CEBPA, MRPL32, PRDX4, MRPL52, CDCA5, DUSP23, IMP3, HAT1, RHOF, ANKMY2, SLC4A2, ZNF579, PRG2, MRPS24, SNX6, MYCBP2, NOP53, IGLL1, ABHD14B, GET3, UROD, PBK, MTDH, RAB44, TIGAR, ETNK1, TXNDC9, MGME1, ZNFX1, PPP2R2A, FTSJ3, DNPH1, BRD7, PSMB8, SCYL2, DDX23, DNPEP, NADSYN1, RPL14, DHX57, RCL1, COQ8A, OCIAD1, USP5, PPA1, MRPS5, ENDOD1, ETV6, PPAN, TKFC, MRPS10, PRPSAP1, NDUFB8, TRUB1, DIMT1, ACADSB, MKI67, MAP3K20, ARHGAP35, TMED3, EXOSC3, TMEM65, ASS1, NTHL1, FBXL6, MICU1, PIP4K2C, CCNT1, SREK1IP1, TAOK3, HSP90B1, BAD, TK1, IMPACT, CAPNS1, ALOX5AP, GLIPR2, IRS2, ERLIN2, MYBBP1A, NAP1L1, ARHGAP9, HGF, MAD2L2, RAN, TMPO, NDRG1, LRRC58, PUS7L, SCAF8, CHAMP1, CD63, YEATS4, GNL2, APLP2, M6PR, CTH, ETV3, PCYT1A, ACSS2, MRPS14, ZNF740, WDR55, TRAFD1, DIPK2A, DPM3, TIMP1, MRPL47, AGPAT3, ACP3, SUCLG2, EIF1AD, PAIP1, FRA10AC1, PIAS4, BCAT2, GALE, CUTC, ARID2, ARFRP1, LDAH, PLXNA2, CMC1, PPA2, PSME3, UTP15, RAP1A, ANKRD13A, CCDC6, LRRC14, GPR180, ARMC6, CSNK1G1, ATM, ZNF24, ARF1, DUSP11, EML3, DNAJB1, CD99, ENDOG, GANAB, ACYP1, ACO1, NUDCD2, CBFA2T3, RIDA, VIM, USP28, MARCKS, GTPBP4, SERINC1, LRMDA, PRCP, RSF1, PYCR3, GOLT1B, DYNC2H1, MRPS15, CARS2, CAPN7, APP, TMEM223, FAM91A1, ATAD1, AMDHD2, UBR5, RBM3, SWAP70, TEX2, MPI, TRIM22, CUL4A, ZNF281, PPCS, PSMG1, TELO2, TIMELESS, ATXN10, MYG1, RAB3D, NSMAF, PCM1, STT3A, PLEKHA2, STAP1, ARHGDIB, CHD8, ROCK1, GPX4, SKAP2, ISG15, ANLN, CARMIL2, RAB35, ERP44, ANPEP, CDCA3, TIMMDC1, DDX21, ATP11B, GATA2, VCPIP1, DDX27, RSL1D1, MRPL21, GDAP1, DFFA, RETSAT, SAAL1, YAF2, CCDC91, RALB, GPR183, LIMD2, COX7A2L, CBX5, SLBP, EXOSC5, IL16, IPO5, KARS1, SP110, IPO8, MRPL40, IFT27, KANSL1, CD59, RLIG1, FOXJ3, HUS1, PLPBP, JPT1, DHFR, KYAT1, RILPL2, RRP1, AHNAK, NSA2, RAB7B, CDK12, PNKD, TAX1BP1, CPNE1, SLC27A2, WDR3, CORO1C, BAZ2A, TNIK, EPX, GGH, PPP2R2D, TNFAIP2, MAN2A1, YTHDF3, WDR46, PPP1R11, MRPS17, ZYX, RUSF1, PGM1, HMGCL, WBP11, PPOX, RACGAP1, ALS2, CTSB, TM9SF2, KIFC1, RPP40, MRPS6, PDLIM5, PEBP1, CASP6, MRPS22, BRAP, SART3, FAHD1, HSPB1

Column: jciinsight-11-205218-s156.xlsx-Supplemental_Table_11-Unnamed_2
Genes (1253): RANBP1, POLR2M, LMNB1, MAN2A1, SRP9, THOC5, CEPT1, ZNF280C, ACTR8, DMAC2L, TPD52L2, SPACDR, WASHC4, ARGLU1, HSPA4L, SNX9, FHOD1, GTF3A, EIF4B, POR, GNS, DHRS1, SLC30A7, VASP, CCNA2, GALK1, SLC25A20, SMAD4, ANXA1, PITRM1, TSPO, APOBEC3C, KTI12, FAM3C, DIS3, GDI2, SPIN4, TERF2IP, PDIA6, KDM3B, H2BC1, EIF2D, PLG, STX7, PITPNA, FASTKD2, PDCD6, ABHD12, SLAIN2, FKBP11, CD4, PDAP1, SNUPN, METTL26, KGD4, CTSA, PTGR1, ALDH3A2, UGGT2, SLC39A10, METAP2, CSK, CXXC1, CAPN7, GTF3C4, PGD, NFATC3, BCL7C, GOLPH3L, ERAP2, HINT2, MRPS9, TIMP1, B3GAT3, MRPS16, IFT25, RNMT, PAIP1, CHERP, SLC43A3, ASF1A, PRRC1, PRUNE1, PICALM, RTN4IP1, HMMR, MACROH2A2, UBQLN2, RNASET2, UBFD1, NOP16, RPS27, TMA16, CXorf38, SVIL, UBQLN4, NDFIP2, UBA6, OSTM1, HEBP1, COMMD1, BUB1B, NLE1, ERCC2, ACTR1B, PLEK, NDUFB7, EML2, MTR, DMAC2, SUDS3, TKFC, AP2M1, RPTOR, TIPE2, MON2, NDUFAF7, PRKAG1, NAMPT, MTA1, NEU1, ITM2A, PIK3CD, KATNB1, CLCC1, VDAC1, PPIP5K2, SKA2, NAP1L1, CAST, MYCBP2, UBE2L6, SDE2, PGP, ACOT13, LYSMD2, KIF14, PRTN3, TM9SF1, STUB1, TMED8, SSNA1, RPP40, DOHH, FUCA1, DNAJC3, MRPL57, ARL2, MATK, LGALS9, GAMT, DYNC1LI2, HSD17B4, ETFB, EXOC5, YARS2, POGK, MRC2, ALDOC, PLK1, SCARB2, DUSP12, DCTN2, CDC123, PDE6D, ZYX, CHKB, SRRM2, TMX3, PCNA, DEF6, STXBP2, GPHN, MARCKS, TFDP1, EIF4EBP1, PTMS, DBT, SF3A1, EIF1AD, HSPA9, GATAD1, STXBP5, RAB7B, PSPH, ARPP19, CYB5R1, SUN1, HOOK3, KCTD12, DCAF1, PTPN7, GYG1, RNF113A, AHNAK, VDAC2, MBD2, IDH2, AP3M1, RDH13, MGAT5, GRWD1, DIAPH2, TMEM50A, UFC1, ORC6, ZC3H7B, SUCLG2, HSD17B8, EPX, ARRB2, WDR76, MAX, UQCRFS1, LNPEP, DNMT1, NUBP2, CTSB, PRR12, HDGF, HADHA, NSF, HSDL2, ACBD6, METAP1, DDX3X, TEX30, AMD1, PRG2, TPD52, SCD, AVEN, TUBGCP6, IDH1, RAB4A, NXT2, NMNAT1, DDX19A, TOR2A, UBXN6, PIP5K1A, KIF20A, RAVER2, ICMT, PALM2AKAP2, ABCE1, NDUFA2, TSR2, MAP7D3, CD44, INPP5B, TXNDC5, SLBP, HCFC1, PPP4R1, SRGN, ARHGAP15, AP3S1, ARK2N, HEXB, IVNS1ABP, TPR, OTULIN, ST14, TMEM33, MMUT, TMEM205, EDC3, ARHGEF2, CRTAP, HMGN5, RFX5, ACD, ABCB10, LGALS3BP, SKIC3, ANKRD22, CLNS1A, ZNF598, RRM2, FBXW9, VPS72, TRIM11, VPS4A, SAPCD2, ATP5F1B, SLC25A5, DUSP23, AP2B1, ADA, CAMK2G, SYNE2, PBXIP1, PNMA5, RIDA, UBE2T, GM2A, IGLL1, ZNF830, SF1, CBX2, HDDC3, TPMT, ACAP1, LARP4B, PTPN1, TMSB10, IFRD2, FAM76A, DCUN1D5, RET, NUFIP2, RAD18, NFKBIE, ATPAF2, C1orf50, USP4, SUCLG1, CBR3, KEAP1, STX18, SAR1B, CARMIL2, MAPK14, SDSL, HIBADH, CEP170, PSMG2, PLOD3, SCCPDH, SARS2, IREB2, ZCCHC17, PSME3IP1, RRP15, AK1, ATG5, PIGK, IPO13, TGFB1, ABCB7, STARD7, SP110, POLR1D, SDHC, MSL1, DPY19L1, GTPBP6, UTP25, TIMM21, DHODH, TKT, HMGA2, ANKLE2, FDPS, DHX34, OPLAH, RAVER1, INTS14, NUP35, ACO1, BRI3BP, SLC25A13, ANXA7, DHX38, HBS1L, COQ3, PLGRKT, PARP1, ERLIN2, PURB, CORO1B, L2HGDH, TM9SF2, PRKRA, CKB, RFTN1, CDC34, DOCK11, DHDDS, ACSM3, TIMM17A, UCK2, RSRC1, TAF9, LIMD2, UGGT1, LIMD1, SASH3, PPAT, SEC24A, C12orf57, SELENOO, SLC2A3, FYB1, BCS1L, ENGASE, PYGL, JUND, UFD1, MYC, PTPN23, ACO2, E2F4, ROCK1, PEX19, HINT3, SEC23A, MECR, BLOC1S3, RETREG3, RPS15, CISD1, ARID4A, TEX264, NAA15, EMG1, ECH1, ANKS1A, POLR2C, SLC1A5, ATL3, MCEE, CCDC43, CDK7, MVK, DCAF4L1, EXOSC1, MRPS10, DUT, ECI1, ACAT1, CSNK1D, ISYNA1, MAPKAPK3, CES1, COPRS, TRIM72, RP9, AIP, CD63, PRRC2A, LGALS1, TRIAP1, UBA7, SGPP1, ISCU, MMAB, STK17B, ALKBH7, PDCD4, NUDT19, CSTB, EXOSC8, ANKRD13A, IGF2BP2, MYEF2, AKAP9, AAMDC, HPCAL1, CERT1, P4HB, ACAD9, TAP1, ARAF, CDAN1, TIGAR, ZNF24, LARP1, BASP1, ABCF2, HLA-A, RAMAC, RSU1, ASL, SKIC2, ZFPL1, POLR3K, DNAJA1, MARCKSL1, RUNX2, ZFAND5, CASP2, DECR1, S100A11, SRPK1, TXLNG, NDUFB11, CSNK2A2, ZC3H7A, PSME4, CTSS, P3H1, STAM2, ABCD1, ADD2, CDCA7L, PPCS, OGT, DCAF11, COASY, IFI35, PHF5A, CMAS, ARF5, TFRC, SEPTIN1, CEP55, TBC1D23, HNRNPU, LYAR, PDRG1, CSNK1E, EXOSC4, NOAZFP, CNOT12, APOBR, ISG20L2, MTCH2, SUV39H1, POLR3D, SPTBN2, GGACT, ATP5PB, RIGI, DNAJA2, YES1, LIG4, POLR3E, TMCO6, ELANE, YWHAH, NFU1, SETDB1, ZNHIT2, AAGAB, XRCC3, ANPEP, MOSPD2, TAF6L, HIBCH, SLC25A1, NUB1, TXNDC12, INTS3, PCYOX1, ATM, FPGS, STEEP1, DHX15, TM7SF3, MCCC1, DIS3L, MRPS23, B4GALT1, PTGES2, MAP3K1, POLR2I, ZBED4, UCHL1, GGH, ATXN2L, RNF220, EMD, BCL2L13, IKBIP, PDCD5, LMAN2, ITPR2, CTPS2, COQ5, SERPINB1, RANGAP1, GLUL, SESN2, SLC7A1, CARD9, SLC16A1, NOB1, ERBIN, FASTKD5, SUGP2, LPCAT2, VTN, MSH3, SZRD1, PMVK, AHCYL1, THUMPD1, PCLAF, KDSR, TAB2, VPS45, PNPO, PTPRCAP, ZFAND6, REPIN1, COQ9, GLRX, CRYBG1, ENOPH1, HACL1, RNF126, PDE4DIP, MFAP1, PAN3, URB2, NUCB1, PGM2L1, PDCD2, HMCES, RCSD1, CDK4, SLC25A3, METTL5, TMSB4X, GRSF1, SORD, ADAT2, PODXL, PLBD2, CLK2, GATAD2B, EIF4H, SLFN11, FARS2, RAC1, AP1S2, CNNM4, HIP1R, RNF138, NNT, FKBP5, COA6, ADI1, ENPP4, APOE, YY1, LENG1, CRBN, CYC1, LRIF1, ACADVL, CISD2, MDH1, AGL, PSME3, MRPS6, MMACHC, SETD7, ELF1, ANXA3, SET, MKI67, EXOSC6, CDK12, PTRHD1, CTU2, TXNIP, MRM3, AAK1, NFKB1, LRRC8A, KIFC1, ACP2, RBMXL1, HS1BP3, METTL17, TMED1, DDX31, ARPC1A, WWP2, H1-1, AASDHPPT, GOLT1B, NANS, ASAH1, SLC43A1, GPX4, GNA15, NHERF1, YTHDF3, ASMTL, ANXA4, KPNA6, PTRH2, ZMYM2, OGDH, TIMELESS, PGM1, PDHX, TMEM109, CDK5RAP2, JPT2, MIA3, NTPCR, OSGEPL1, GOLGA2, RAB22A, ALG5, COQ8A, PHGDH, CR1, ASS1, WDR55, KPNA3, PARP4, MAPK1, DCK, HPDL, GLS, OGFOD1, PFDN2, PRKAR2A, GALNT2, PCYT2, H1-6, HSBP1, VTI1B, PI4KB, CD151, NOP53, CDKN2AIP, CALR, SQOR, DESI1, CTSZ, RPS11, SPR, CKS2, TRIP6, TMEM263, GLIPR2, CCDC117, SYNGR2, RABL3, OXCT1, CEP76, MARS2, NDUFA10, CTDP1, PDK3, MTHFD1L, DPP7, GGA2, UBA5, INPP5K, THOC1, LGALS8, STK24, WAS, ISG15, DNAJC13, BOD1L1, MBNL1, PLA2G4A, GRAMD4, GABARAPL2, RRP1B, PRDX2, RPUSD2, PSIP1, GAR1, STX6, FAM50A, ALCAM, ZCCHC9, FAM162A, F2, RPS19BP1, MAGEA4, PCYT1A, GSDMD, NDUFA12, WRN, BLVRA, RBCK1, THEM4, PDF, ATP11B, FTO, HSPB1, VIM, PDCD7, C8orf33, RAB3GAP2, TRMT10A, SLC25A11, APBB1IP, LYRM4, MRPS22, FKBP3, SFPQ, LAMP1, CCZ1B, FECH, SAP25, ACSS2, SLC38A5, ACAA2, PLEKHA2, GUSB, RPL31, LYRM7, ZNF706, MOV10, TUBGCP4, MAGEB1, HYOU1, GMNN, ADAM10, DDAH2, ATP5PF, LCP2, AGO1, JUNB, AP2A2, WARS1, POLR1F, NDUFA7, RFC1, UQCC4, TOP1, SNX17, USP11, PRCC, STARD3NL, AGK, UBL5, GSE1, SAMD1, EEFSEC, ZEB2, CCDC86, DYNLT1, QRSL1, OAS3, ERP29, PITPNB, SF3B4, WDR70, TST, PSAT1, ESD, ZMIZ1, OSTF1, SPRYD4, RRBP1, FKBP4, TFAP4, KYAT3, SPN, STAG1, CERS2, TRAPPC11, SNRPD1, ACOT8, ARIH1, AP2A1, NPM3, NOP14, CHAF1B, PSMC3IP, SFXN3, ZNRD2, BCL2, ACTL8, PLPBP, AHCTF1, ITGA5, UBR1, YBX1, SLC7A6OS, SLC38A1, SNRPD2, ARMCX3, GLA, GMFG, PPP1R14B, HPRT1, ESS2, CUL4B, LANCL1, ADSS2, SRCAP, REXO4, HGH1, DCP2, TBCB, RECQL, NAF1, XYLB, ACAT2, NDUFV3, YRDC, FHL3, EXOSC9, ZNF646, DPCD, SMAD2, ATOX1, ELOA, TARS2, ELMO2, ITPR1, ATP5PO, UPF3B, PTBP3, NDUFA6, FIGNL1, TECR, WDR73, DPYSL2, CHMP1B, MAGED1, ECHS1, POLR3A, RB1, PRMT2IP, TBC1D10A, BPI, TSR3, TRAPPC6A, CTBP1, NDUFA8, MYADM, HMGN3, HAUS7, TIPIN, RYBP, CORO1A, U2SURP, NUDCD3, DAP, SCO2, RRM1, CYB5R4, RBM41, UPP1, NUP58, NMRAL1, CDK1, ERCC4, COQ8B, IFNGR1, TOMM40, SRSF8, GOT1, THAP11, STAT2, PRKCA, CBS, HGF, SMTN, PALD1, GCA, TPT1, NDUFAF2, ISCA2, PSME2, POLE4, PDIA4, SERPINH1, HJURP, ZNF318, S100P, THAP4, ANKRD27, EXOSC7, SERPINB10, GEMIN5, AKR1A1, KNOP1, PEX3, ADO, CYBC1, LRRFIP2, NUBP1, HDHD2, LAT2, PRAM1, MRPS34, RNF149, SCAMP3, PRPS2, PRCP, TXNL1, WDR11, ACSL3, PIP4P1, PLCG2, PRKAA1, EDC4, PRAME, SATB1, PFDN5, TBC1D4, TADA1, HSPA4, PLOD1, MGST1, POLR3B, CHAC2, GLT8D1, ISOC1, CLC, SLC25A4, ITGB2, IRAK1, ARSB, LIPA, PPP6R1, GTSE1, PDPR, APEH, TBC1D10B, CHMP2A, PLSCR1, ME2, GPHRA, PDHB, CTSC, MCU, C1orf122, COPG2, CPT1A, TBXAS1, HNRNPH1, MRPS18B, ARMC6, TNFRSF8, FSCN1, PHPT1, MTMR14, SDF2L1, DCTPP1, SUPT7L, MRPS17, MLF2, SENP3, AGO3, POMP, RILPL2, STAP1, MAD2L1, TTF2, MTIF2, GCAT, TCF25, POFUT2, SPART, SLC7A5, CLEC5A, SLC25A10, RALB, MAP3K20, STAT6, SDAD1, MRFAP1, UBA3, NIPSNAP3A, TCTN3, EPHX1, GPN3, RNF24, AGAP2, CC2D1B, HNRNPM, NT5DC1, DCP1A, TAPBP, ABHD14B, GALE, HADHB, BLOC1S4, MRPS27, EMSY, RNASEL, CDK6, HOXD13, NAA50, AKR7A2, TICAM2, RBM14, TAOK1, CKS1B, UBASH3B, EIF4E, GALM, FBRSL1, MTCH1, PLCB2, HAUS1, NADSYN1, PSMB9, CTDSPL2, GPT2, ACAA1, GTF2H2, SMG9, ZNHIT3, ECI2, B3GLCT, FNDC3B, PPWD1, DNAJC12, MDH2, TAX1BP1, MBLAC2, C2orf69, LPCAT3, MAP4K4, WDR7, ECT2, C16orf54, LSM14A, C9orf78, COX5B, AFDN, BCKDHB, TARBP1, POGLUT2, MND1, THG1L, NXF3, ZNF593, WASHC3, MPG, ZNF768, DOK3, SLC15A4, EXOSC5, NOTCH1, RSL24D1, CPT2, RPP14, USP14, ACADM, RAB1B, TALDO1, CENPB, RRP1, NARS1, EPRS1, TNRC6A, EHD4, TONSL, DNAJB11, SERF2, GLO1, COTL1, RWDD4, LPXN, POGLUT1, AMDHD2, MAPRE2, GSPT1, SNRPE, CYBB, TRIM21, PABPC1, YTHDF1, RRP12, ZNF687, ANKMY2, CENPF, RAD51C, CCNH, MGST2, SELENOH, SDHB, CHD1, ATXN2, NCOR2, USP36, GINS2, TOR1B, EFHD2, POLR2K, EXOSC10, TXNL4A, SLC75A1, WASHC5, PSMB8, CS, TRAPPC5, TADA3, ERAP1, NFKB2, NDUFV2, SLC38A2, ZFC3H1, DNPEP, C11orf98, F5, TIPRL, NEIL3, DSCC1, ERGIC1, ABR, PRKCSH, ASNS, CBR1, GNB1L, DCAF16, CARHSP1, MRPS5, SLC29A1, TRIR, MPHOSPH6, MRPS15, HARS2, CDCA3, INPP4A, HK1, FUBP1, PIAS1, MRTO4, RIPK1, PDIA5, THUMPD3, NDUFV1, DDX21, PPP1R27, GRHPR, VCL, TCF20, LSM6, PPP1R9B, GNL3L, HNRNPDL, MRPS35, ERMP1, REEP5, FAHD2A, SLC33A1, MIER1, EIF4G2, KIF21B, CCS, ACTR1A, HOMER3, MED11, SYTL1, UQCRC2, DCXR, SRXN1, ARRB1, TGOLN2, ATAD2B, CPD, TMEM59, RNF213
